Source: Rummagene, which extracts columns of genes from supplementary tables. Genes are given as human symbols even where the study used another organism, and not in the table's order.

Genes (12): TOM1 FAM156A ALMS1 CPXM2 DSCAML1 TMEM65 LRMDA KCNK5 OR51V1 FRMD7 ANK1 POU6F2
Column: mmc1.docx-0-gene_name; mmc1.docx-0-gene_id

Genes (24): YAP1 AKAP8L PAPSS2 IQSEC1 NEURL4 UBE3A TUBB6 ISY1 ALMS1 PPP6R2 PHF6 TUBB3 NCBP3 UHRF1 DNAJC21 ZMYM3 HLA-DPA1 PRPF38B UBP1 SDSL MYEF2 STRIP1 VRK1 GTPBP6
Column: mmc3.xlsx-clone_1_Tier_1-T_Gene_names

Genes (61): UBP1 SDF2 HIRIP3 AKAP8L VRK1 TUBB3 GTPBP6 DCTD NAA40 TRMT2A PPP6R2 RBM4B FSD1 YAP1 BANF1 PHF6 ZNF593 HMOX1 TUBB6 STEEP1 ISY1 LMNA DNAJC21 MYEF2 PAPSS2 TAF15 EMD HDAC10 CEP70 HIF1AN STRIP1 CNOT7 KIF1B HP1BP3 PRTFDC1 HERC2 HOXA5 GRIPAP1 NEURL4 HLA-DPA1 ERC1 GRN SLIT2 COQ8A ZMYM3 PRPF38B LLGL1 UBE3A TOLLIP CBX5 CBX1 MPHOSPH6 PIAS1 PCDH7 NCBP3 YLPM1 ALMS1 SDSL UHRF1 ARID1B IQSEC1
Column: mmc3.xlsx-clone_1_Tier_2-T_Gene_names

Genes (66): KEAP1 TUBB4A CEP97 SMG8 ELOA EPM2A ALMS1 IQGAP2 HERC2 LARP1B TUBB6 COG8 MARCHF7 TUBB3 CEP44 RBM7 ZC3HAV1 DNAJA3 PJA2 MAGEB2 BAG2 ZNF281 MRPS14 GPN3 MAGED4 IQSEC1 TDRKH FADS2 OBI1 HDAC10 SMC5 MYEF2 AKAP11 NCBP3 UBR2 DNAJB6 PHF10 CFAP20 AKAP8L SEC16A DCAF8 CEP70 TRIM27 NEURL4 HLA-DPA1 HMOX1 HDAC6 PCF11 TRIM37 FLNC YEATS2 GOLGA4 CCP110 PRKAR1A BAG5 FBXO45 AMER1 EPPK1 HAX1 ASPM AKAP8 RPP40 FBXO31 KLHL21 ZNF598 TTC27
Column: mmc3.xlsx-clone_2_Tier_1-T_Gene_names

Genes (81): TUBB4A YEATS2 FLNC AKAP8 BAG2 PXK PJA2 TRIM27 RBM28 ASPM IQGAP2 SEC16A DCAF8 TUBB6 MYEF2 TDRKH KLHL21 LARP1B AKAP8L MAGEB2 ZNHIT6 GOLGA4 FSD1 NOP2 GPN3 EPPK1 NCBP3 KCTD6 CCP110 ZNF281 STRIP1 PHF10 CEP44 CFAP20 PRKAR1A DNAJA3 ZNF598 HDAC10 HERC1 BAG5 PKP2 NEURL4 SMG8 IQSEC1 HAX1 ELOA HERC2 SMC5 FBXO45 CEBPZ TTC27 RPP40 TUBB3 ZC3H18 HDAC6 AKAP11 COG8 DNAJB6 DDX52 UBR2 ZC3HAV1 MARCHF7 HMOX1 ALMS1 EPM2A ARID3B KEAP1 HLA-DPA1 FADS2 SDF2 OBI1 CEP70 TRIM37 AMER1 PCF11 MRPS14 MAGED4 FEZ2 RBM7 CEP97 FBXO31
Column: mmc3.xlsx-clone_2_Tier_2-T_Gene_names

Genes (48): HLA-DPA1 HMOX1 TSC22D3 COG8 ELOA AKAP8L TUBB6 SIAH1 OBI1 ASPM COG3 NAA38 RBM7 ALMS1 IQSEC1 SEC16A TDRKH YEATS2 TUBB4A STEEP1 AKAP11 HDAC6 CEP70 EPM2A GRIPAP1 AKAP8 CCP110 CEP97 TUBB3 HERC2 HAX1 EPPK1 RALGAPA1 RPL7L1 SIRT5 CPVL RRM2B NEURL4 PCDH7 KLHL12 ACOT8 THEM6 PRKAR1A DNAJA3 LGALS3BP BAG2 MRPS14 MYEF2
Column: mmc3.xlsx-clone_3_Tier_1-T_Gene_names

Genes (68): MYEF2 ALMS1 CEP70 TMF1 FADS2 ZC3H18 COG3 RPL7L1 SIAH1 MRPS14 HLA-DPA1 TUBB6 HERC2 NEURL4 MFN1 CCP110 LGALS3BP CEP97 GRIPAP1 SULT1A1 PRRC2B PCDH7 SMC5 ZCCHC3 TDRKH KLHL12 OBI1 EPPK1 NAA38 BAG2 SIRT5 PIGT AKAP11 YEATS2 PDCD2 ARMC8 TUBB3 DNAJA3 ARID3B ASPM RRM2B AKAP8L HAX1 CPVL EEA1 TUBB4A TSC22D3 COG8 PRKAR1A TRAPPC11 HMOX1 GSE1 IQSEC1 RBM7 STEEP1 THEM6 ELOA SEC16A PLG RALGAPA1 TRAPPC4 DCTD AKAP8 XPR1 ACOT8 HDAC6 EPM2A LDAH
Column: mmc3.xlsx-clone_3_Tier_2-T_Gene_names

Genes (6): ASPM TUBB4A TUBB3 TUBB6 ALMS1 YEATS2
Column: mmc4.xlsx-spindle_GO_0005819-Mapped_IDs

Genes (8): ASPM HDAC6 PRKAR1A CEP97 CEP70 ALMS1 CCP110 FSD1
Column: mmc4.xlsx-centrosome_GO_0005813-Mapped_IDs

Genes (11): PRKAR1A HDAC6 ALMS1 CCP110 FSD1 AKAP11 NEURL4 CEP97 HERC2 ASPM CEP70
Column: mmc4.xlsx-MTOC_GO_0005815-Mapped_IDs

Genes (184): ENPP1 ZFP62 ARID1A SLK CRK OCIAD1 ALDH16A1 ABCB7 MRPS24 ZNF638 DNMT1 NOLC1 SGPL1 ZNF326 NENF HDDC3 ILKAP CEP135 ALMS1 PDXP DDX50 DEK SMCHD1 B4GALNT3 GLYR1 UQCRQ NHERF2 BRCA2 DDX10 SCCPDH ESYT2 ATG3 GIPC1 KRI1 PIP4K2C ATXN2 XAB2 PLAA ARHGEF2 RDH13 MICAL2 ZNF622 MFAP1 HMGN1 YTHDC1 SVIL DHFR PPIG EXOC7 RAB35 DHRS7 DPY30 PAM16 CTCF SEC62 PTPN1 DAG1 ATAD3B IBA57 NELFB LIMD1 SRPRA DTNA ACSL4 SKA1 AUTS2 ZC3H18 TOR1AIP1 AHSG FDXR RTF2 SMARCC2 NELFE C19orf53 RFLNB YME1L1 SLC39A6 RING1 NKTR CBX5 ENY2 GMPPA PITHD1 RIOX2 ZNF768 S100A11 EMC2 PRKAR2B ATP6V1G1 CASC3 TP53RK ATP5IF1 OXCT1 MIA3 ELOA SURF6 METTL1 DDX41 NEMF PLEKHA5 SDAD1 MIF GPATCH11 MRPS33 RAD23A RPL22L1 C11orf98 AFTPH RAD51 SIN3A NDUFS6 HERC1 ASPM UACA BOD1L1 PSMB7 CHLSN GPATCH4 MPHOSPH6 TASOR PALM MCAT ERCC6L SUPT4H1 L3MBTL2 RBM22 PREB EML5 HIBCH LMO7 RALB CCDC50 RTN3 RLIG1 SEC24B PPAN SPATS2L DGCR8 ASPH NOP14 SOAT1 POLD2 TMA7 LTBP1 EMC8 LEMD2 DMD UBR4 CEP70 MAST3 AKAP8 GCLM SPCS2 SMARCA5 YY1 NUP210 ESF1 CCDC12 MAN1A2 PNPO SLC27A4 BAX VDAC3 GEMIN2 MRPS5 KIF2A ZFPL1 LRRFIP1 GOLIM4 NUCB2 SRSF4 DECR1 PNN GNG5 DNAJC17 WIZ ADK TBL3 UBL4A CSTF3 VAMP3 PUM3 KHDRBS3 HSD17B11
Column: mmc5.xlsx-CEP70_Tier_1-T_Gene_names

Genes (207): UBR4 TOR1AIP1 SRSF4 L3MBTL2 NDUFS6 ZNF622 DDX10 TMA7 NHERF2 ZFP62 ATAD3B PRKAR2B AFTPH ESF1 CEP70 RTF2 NEK9 DHFR HERC1 CASC3 MPHOSPH6 SKA1 SLC27A4 MIA3 SLC39A6 XAB2 SPATS2L ATXN2 NEMF GPATCH4 ZC3H18 DAG1 AHSG YME1L1 EML5 NUP210 HMGN1 RLIG1 ATP6V1G1 WIZ PLAA NOP14 MTMR14 PITHD1 ALMS1 RAD51 CTBP1 PPAN CEP135 RBM22 PIP4K2C STEEP1 PREB NIFK C19orf53 CHLSN NKTR ABCB7 GPATCH11 DECR1 ATP5IF1 SEC62 FDXR MRPS16 LEMD2 DDX50 ASPH GLYR1 GOLIM4 MAN1A2 MRPS5 PNPO EMC8 ZNF326 CTCF CRK RAB35 SMCHD1 TP53RK ARFIP2 NUCB2 LIMD1 SMARCA5 RPL22L1 EMC2 NELFB NELFE PNN PPME1 MIF DMD CBX5 DEK KRI1 HIBCH SOAT1 HSD17B11 LRRFIP1 RAD23A SMARCC2 ARHGEF2 GNG5 NOLC1 DBNL POLD2 TBL3 RALB PSMB7 CRNKL1 ADK ERCC6L ARID1A VDAC3 UBL4A SCCPDH ELOA C11orf98 ZNF638 SPCS2 SLK PLEKHA5 MRPS24 CCDC97 SGPL1 GMPPA SEC24B PPP1CB ZNF768 RIOX2 SVIL AKAP8 ENPP1 PPP3CA PAM16 RECQL SRPRA CCDC12 ZFPL1 ENY2 METAP2 GATAD2A RTN3 ALDH16A1 METTL1 ESYT2 YTHDC1 RDH13 PUM3 DHRS7 HDHD2 TASOR SDAD1 MFAP1 GEMIN2 YY1 SUPT4H1 B4GALNT3 PDXP HDDC3 MAST3 ACSL4 LMO7 ILKAP CEP350 BRCA2 DNAJC17 GIPC1 MIEF1 SIN3A PTPN1 OXCT1 UACA NAT14 PALM MRPS33 LTBP1 BOD1L1 DPY30 DNMT1 SETMAR KIF2A SURF6 KRR1 PPIG IBA57 DGCR8 CSTF3 MICAL2 AUTS2 EXOC7 GCLM OCIAD1 ASPM DTNA RFLNB KHDRBS3 NENF TASOR2 CCDC50 RING1 UQCRQ VAMP3 S100A11 ATG3 BAX DDX41 MCAT
Column: mmc5.xlsx-CEP70_Tier_2-T_Gene_names

Genes (116): UACA ESYT2 TOR1AIP1 DTNA AUTS2 GPATCH11 ENY2 ATG3 IBA57 LRRFIP1 VAMP3 VDAC3 TMA7 METTL1 ARID1A NUP210 UQCRQ LTBP1 NHERF2 ATP6V1G1 DDX10 PALM PNPO GOLIM4 SVIL SEC24B MICAL2 PREB KHDRBS3 B4GALNT3 ILKAP NELFE NKTR ENPP1 OCIAD1 PLAA PPIG YME1L1 RALB ACSL4 RFLNB PLEKHA5 DNAJC17 PITHD1 PUM3 ERCC6L HMGN1 YY1 LIMD1 HSD17B11 PSMB7 OXCT1 AFTPH SKA1 AHSG CCDC12 GLYR1 DHFR ZNF638 SIN3A SDAD1 SEC62 NENF RAB35 ASPM SOAT1 RAD23A SUPT4H1 ALMS1 PDXP L3MBTL2 PAM16 CHLSN BAX C19orf53 MAN1A2 POLD2 NEMF AKAP8 PIP4K2C TP53RK ALDH16A1 CEP135 DNMT1 PTPN1 DECR1 KRI1 CCDC50 DHRS7 WIZ EML5 PPAN MRPS33 CRK MRPS5 CBX5 CSTF3 RLIG1 GIPC1 FDXR PRKAR2B SPCS2 SLC39A6 GNG5 YTHDC1 GMPPA ABCB7 UBR4 EMC8 LEMD2 ATAD3B ADK S100A11 SLC27A4 BRCA2 ZFPL1
Column: mmc5.xlsx-CC1-2-T_Gene_names

Genes (7): OCIAD1 AFTPH B4GALNT3 HERC1 ATAD3B NKTR MPHOSPH6
Column: mmc5.xlsx-TPR-CT-T_Gene_names

Paper: PMC10820798
